Paper: PMC9569990
Gene lists read by software from the paper's tables and supplementary files (Rummagene). Names were converted to human gene symbols, whatever the organism studied; row order is not kept.

Column: ijms-23-12000.nxml--Abbreviation
Caption: [27] ID 4000852, “Long-chain cytokines” (SCOP ID 4000851), and “Interferons/interleukin-10 (IL-10)” (SCOP ID 4000854) (**Table 2**)  The four-helical cytokine samples studied in the present work with regard to their affinity to Ca2+-bound S100PM-CSFGM-CSFIL-2IL-3IL-4IL-5IL-9IL-13IL-15IL-21THPOIL-7IL-31G-CSFGHGH-VPRLLEPTSLPPLIL-12IL-23IL-27IL-35IL-10IL-20IL-22IL-24IL-26IFN-α2IFN-γIFN-ω1
Genes (18): GH2, IL10, IL13, IL15, IL2, IL22, IL26, IL27, IL3, IL31, IL4, IL5, IL7, IL9, LEP, PRL, THPO, TSLP

Column: ijms-23-12000.nxml--Cytokine; ijms-23-12000.nxml--Unnamed_0
Genes (13): GH2, IL10, IL15, IL22, IL26, IL27, IL3, IL31, IL5, IL9, LEP, PRL, THPO
